Paper: PMC2816828
Gene lists read by software from the paper's tables and supplementary files (Rummagene). Names were converted to human gene symbols, whatever the organism studied; row order is not kept.

Column: 12177_2009_Article_9039.nxml--Gene
Caption: protocols for cDNA synthesis, primer design, and equipment and settings have been described previously [**1**]  QRT-PCR primersCD80EGFFOXG1BGAPDHGUCA1COPN1MWPTGDSSLIT2UNC5A
Genes (9): GUCA1C, PTGDS, FOXG1, SLIT2, GAPDH, UNC5A, CD80, EGF, OPN1MW
